Paper: PMC6967404 (part 1 of 5)
Gene lists read by software from the paper's tables and supplementary files (Rummagene). Names were converted to human gene symbols, whatever the organism studied; row order is not kept.

Column: Table_2.xlsx-E17VSE12-Unnamed_1
Caption: genes were differentially expressed (Q < 0.01, fold change > 2) (Figure 1 and **Table S2**)  Click here for additional data file
Genes (1887): AACS, AASS, ABCF2, ABHD17A, ABLIM1, ABLIM2, ABRA, ABRAXAS2, ACACA, ACAT2, ACLY, ACP6, ACSL3, ACSM5, ACTA1, ACTB, ACTL6A, ACTR1A, ACTR2, ACTR3, ACTR6, ACTR8, ADAM10, ADAM11, ADAM12, ADAMTS13, ADAMTS14, ADAMTS2, ADAMTS9, ADAMTSL2, ADAMTSL5, ADCY8, ADGRA1, ADGRB1, ADGRL3, ADH5, ADIPOQ, ADORA1, ADPGK, ADRA2A, ADRM1, ADSL, ADSS1, ADSS2, AFAP1, AFAP1L1, AGO3, AGPAT2, AGTPBP1, AGTR1, AHSA1, AHSG, AIMP1, AIMP2, AK1, AK6, AKAP9, AKR1A1, ALDH1A2, ALDOB, ALG12, ALG8, ALKAL2, ALOX5AP, ALYREF, AMER3, AMH, AMOTL1, ANAPC5, ANGPT1, ANGPT2, ANGPTL1, ANKRD13A, ANKRD13C, ANKRD17, ANKRD33B, ANKRD52, ANO1, ANP32B, ANTXR1, AP1AR, AP1M1, AP3M2, AP5M1, APAF1, APC2, APOA1, AQP3, AQP4, AQP9, AQR, AR, ARF5, ARFGAP1, ARFGAP3, ARG2, ARHGAP10, ARHGAP18, ARHGAP28, ARHGAP32, ARHGEF37, ARHGEF39, ARL3, ARL4A, ARL4C, ARMC3, ARPC1A, ARPC2, ARPP19, ARSJ, ARVCF, ASAP3, ASB14, ASB15, ASB18, ASB2, ASB9, ASCC2, ASH2L, ASIC4, ASNS, ASPG, ASPM, ASTN1, ASXL3, ATAD2, ATAD5, ATF3, ATG4B, ATP11C, ATP1B4, ATP2A2, ATP2B1, ATP6V1C2, ATP7B, ATR, AURKA, B3GNT5, B4GALNT4, B4GALT6, BAHD1, BAK1, BAMBI, BARD1, BAZ1B, BCAN, BCAS1, BCL10, BCL11B, BCLAF1, BDH1, BEAN1, BEND3, BEST3, BET1L, BHLHE40, BHLHE41, BID, BIN1, BIRC5, BLMH, BMAL1, BMP7, BMPER, BMPR1A, BMS1, BNC1, BNC2, BPIFB4, BPNT2, BRCA1, BRD7, BRD8, BRINP1, BRINP2, BRIP1, BRPF1, BTBD10, BTG2, BUB1, BUB1B, BUB3, BZW1, BZW2, C10orf71, C11orf87, C11orf96, C1QTNF7, C1orf198, C2CD4C, C4orf33, C5, C8G, CA10, CA2, CA4, CA8, CABP2, CACFD1, CACNA1B, CACNA1C, CACNA1E, CACNA1G, CACNA2D3, CACNG4, CACNG5, CAD, CALN1, CAMKV, CAMLG, CAP1, CAPN10, CAPN3, CAPN5, CAPRIN1, CAPZA1, CARS1, CASK, CASS4, CAVIN1, CAVIN4, CBLN2, CBX1, CBX2, CBX5, CCAR1, CCDC148, CCDC28A, CCDC43, CCDC88A, CCM2, CCNA2, CCNB2, CCNE2, CCNF, CCNK, CCNY, CCNYL1, CCT2, CCT4, CCT5, CCT6A, CCT7, CCT8, CD47, CD79B, CD9, CDC20, CDC23, CDC25A, CDC42SE2, CDC45, CDC7, CDCA3, CDCA7, CDCA7L, CDH11, CDH2, CDH20, CDH23, CDHR2, CDK1, CDK18, CDK2, CDK5RAP2, CDK5RAP3, CDKN1A, CDKN2AIP, CDS1, CDV3, CEBPB, CEBPD, CECR2, CELF5, CELSR3, CEMIP, CENPF, CENPH, CENPI, CENPK, CENPL, CENPM, CENPN, CENPO, CENPP, CENPT, CENPU, CENPW, CEP135, CEP164, CEP170, CEP192, CEP250, CEP43, CEP55, CEP85, CERS6, CFAP70, CFAP97D1, CFTR, CGRRF1, CHAD, CHAF1A, CHAF1B, CHD1L, CHD4, CHEK1, CHERP, CHKA, CHN1, CHN2, CHORDC1, CHRAC1, CHRM2, CHRNA1, CHST11, CHST15, CHST9, CHSY1, CIAO2B, CILP2, CIP2A, CIRBP, CIT, CIZ1, CKAP2, CKB, CKMT2, CKS1B, CLASP2, CLDN19, CLDN25, CLEC19A, CLIP2, CLNS1A, CLSPN, CLTC, CMIP, CMPK1, CMTM3, CMTR1, CNIH1, CNKSR1, CNMD, CNN2, CNN3, CNNM1, CNNM2, CNOT7, CNOT9, CNPPD1, CNTF, CNTNAP5, CNTRL, COCH, COL17A1, COL18A1, COL26A1, COL4A3, COL4A5, COL4A6, COL6A1, COL6A2, COL6A3, COL8A1, COL9A2, COLQ, COMMD2, COMP, COPA, COPB1, COPB2, COPE, COPS2, COPS3, COPS7B, COPS8, COQ8A, CORO1C, CORO2B, CPA6, CPM, CPNE2, CPNE4, CPSF4, CRABP2, CRB1, CRELD2, CRHBP, CRHR2, CRISPLD1, CRYAB, CSDE1, CSE1L, CSK, CSNK2A2, CSPG5, CSRP2, CSRP3, CTBP1, CTBP2, CTH, CTHRC1, CTNNA3, CTPS1, CWH43, CXCL14, CYB5A, CYB5B, CYGB, CYP19A1, CYP26B1, CYP51A1, CYRIA, CYYR1, DAAM1, DACT2, DAP3, DAPK2, DBN1, DBR1, DCAF13, DCBLD1, DCK, DCLRE1A, DCLRE1B, DCPH1, DCTD, DCX, DDAH1, DDIT4, DDO, DDX1, DDX10, DDX18, DDX20, DDX27, DDX46, DDX5, DDX51, DDX54, DENND3, DENND6A, DENR, DEPDC1, DEPDC1B, DHCR24, DHCR7, DHH, DHODH, DHRS11, DHRS3, DHRS7C, DHX15, DHX33, DHX35, DHX36, DHX37, DHX8, DIAPH3, DIMT1, DIS3, DIXDC1, DKC1, DKK2, DLG3, DLGAP2, DLGAP4, DLL1, DMD, DNA2, DNAAF2, DNAH5, DNAJB13, DNAJB5, DNAJC10, DNAJC2, DNAJC5, DNAJC9, DNAL1, DNM1, DNM1L, DNMT3B, DNTTIP2, DOCK3, DOK5, DOLPP1, DONSON, DPEP1, DPP10, DPP8, DPYD, DPYSL2, DPYSL3, DRC11, DRC12, DRD3, DRP2, DSCAML1, DSCC1, DSP, DSTN, DTL, DTNA, DTWD2, DUSP1, DUSP26, DUSP4, DUSP8, DUT, DVL3, DYNLL2, DYNLT2, E2F1, E2F3, E2F4, E2F7, EBP, EDA2R, EDC4, EDIL3, EEF1A2, EFHD2, EFNA2, EFTUD2, EGF, EGFL6, EGLN3, EI24, EIF2B5, EIF4A3, EIF4E, EIF4G2, EIF4G3, EIF5A2, ELAC2, ELFN1, ELOC, ELOVL5, ELP6, EMC6, EME1, EML4, ENOX2, ENPP1, ENPP6, EPB41L3, EPHA4, EPHA7, EPHB2, EPN3, EPYC, ERCC3, ERCC6L, ERH, ERLIN1, ERLIN2, ERP29, ESRP2, ETF1, ETNK1, ETNK2, ETNPPL, ETV1, ETV4, ETV5, EWSR1, EXO1, EXOSC2, EXTL1, EXTL3, EYA2, EYA3, EZH2, F2RL1, F8, FAAP24, FABP4, FABP5, FAF2, FAM107B, FAM110B, FAM110C, FAM131B, FAM171A1, FAM174C, FAM180B, FAM199X, FAM81A, FAM89A, FANCA, FANCC, FANCD2, FANCL, FAP, FARP1, FARSB, FASN, FAT3, FAXC, FBLN1, FBLN5, FBP2, FBXL7, FBXO3, FBXO5, FBXW5, FCF1, FDFT1, FDPS, FECH, FEM1C, FEN1, FEZ1, FGD3, FGF13, FGF4, FGFR4, FGL2, FHIP1A, FHL1, FHL2, FHOD1, FIBIN, FIGNL2, FKBP4, FKBP5, FLVCR2, FMN2, FMNL2, FMO3, FMOD, FNTA, FOXN2, FOXO6, FRAS1, FREM2, FRMD1, FRMPD4, FRS2, FRY, FSCN1, FSD2, FST, FSTL4, FTSJ3, FUBP1, FXYD2, FYTTD1, FZD3, FZD7, FZD9, FZR1, G2E3, G3BP1, G3BP2, GABBR2, GABRA1, GABRP, GADL1, GALK2, GALNT1, GALNT11, GALNT18, GALNT2, GALNT3, GALNT7, GALNT9, GAMT, GART, GAS2, GATM, GBF1, GCSH, GDPD2, GDPD4, GEMIN5, GFPT1, GFPT2, GFRA2, GINS1, GINS2, GINS3, GJA1, GJD2, GJD4, GLDC, GLDN, GLE1, GLI2, GLI3, GLIS1, GLRB, GLT1D1, GMFB, GMNN, GMPS, GNAI1, GNB1, GNG10, GNG2, GNL3, GNMT, GNPDA1, GNPNAT1, GNPTG, GOLGA3, GOLGA7, GOLT1B, GP1BB, GPC1, GPC6, GPD1L, GPI, GPM6B, GPR137C, GPR176, GPR37L1, GPSM2, GRB2, GRHL2, GRIA1, GRIA2, GRIA3, GRIA4, GRIP1, GTF2B, GTF2F2, GTF2IRD1, GTPBP10, GTSE1, GUSB, H2AC20, H3C13, H4C14, HACD3, HAPLN3, HAT1, HAUS1, HAUS6, HAUS8, HBE1, HDAC1, HDAC2, HDAC3, HEATR1, HEATR6, HELLS, HES5, HIC1, HIC2, HIF1A, HMBS, HMGA2, HMGB1, HMGB2, HMGB3, HMGCR, HMGN2, HMMR, HMOX1, HNMT, HNRNPA0, HNRNPA2B1, HNRNPA3, HNRNPDL, HNRNPH1, HNRNPH3, HNRNPK, HNRNPM, HNRNPU, HOPX, HOXA4, HOXA5, HOXD8, HPCAL1, HPF1, HPSE2, HRH2, HS1BP3, HS3ST1, HS6ST1, HSD17B12, HSD17B7, HSF2, HSF5, HSPA14, HSPA4, HSPA8, HSPB3, HSPB7, HSPD1, HSPE1, HSPH1, HTR1A, HTRA3, HYKK, ID2, IDH3A, IFT122, IGF2, IGF2BP1, IL11RA, IL17RA, IL17RD, IL33R, ILF2, INSC, INSIG1, INSYN1, INTS10, INTS11, INTS13, INTS7, IP6K3, IPO11, IPO13, IPO9, IQUB, IRAG1, IRAK2, ISM1, ITGA4, ITGA6, ITGBL1, ITPK1, ITPKA, JAKMIP1, JAKMIP2, JAM3, JCHAIN, JDP2, JPT2, JUN, KANK1, KAT2A, KAT7, KBTBD13, KCNAB1, KCNE4, KCNG1, KCNG2, KCNG3, KCNH2, KCNIP1, KCNJ6, KCNK1, KCNK13, KCNK2, KCNK5, KCNQ3, KCNQ5, KCNS2, KCTD10, KCTD16, KCTD17, KCTD2, KCTD3, KCTD6, KDM1A, KERA, KHDRBS2, KHDRBS3, KIAA1191, KIAA1549L, KIAA1958, KIF11, KIF14, KIF15, KIF18A, KIF18B, KIF1A, KIF20A, KIF23, KIF26A, KIF2A, KIF3B, KIF5B, KIF5C, KIF7, KIF9, KIFC1, KITLG, KLF12, KLF13, KLHDC3, KLHDC8B, KLHL14, KLHL2, KLHL27, KLHL29, KLHL30, KLHL31, KLHL33, KLHL34, KLHL35, KNSTRN, KNTC1, KPNA1, KPNA2, KPNB1, KREMEN1, LAMA1, LAMB2, LAMP5, LAPTM4B, LARGE2, LARP4, LBR, LCLAT1, LCMT2, LDHB, LEKR1, LHFPL5, LIMA1, LIMD2, LIN52, LIN9, LIPA, LMCD1, LMF2, LMNB1, LMNB2, LMOD2, LMOD3, LMX1A, LONRF2, LONRF3, LOXHD1, LOXL2, LPAR1, LRATD2, LRBA, LRIG3, LRP12, LRP1B, LRP8, LRR1, LRRC14B, LRRC23, LRRC40, LRRC73, LRRC75B, LRRC8D, LRRTM3, LRTM1, LSG1, LSM7, LSP1, LSS, LTBP1, LY96, LYN, LYPLA1, LZIC, MAB21L1, MACROH2A1, MACROH2A2, MAD2L1BP, MAEA, MAGT1, MAL, MAMDC2, MAP1LC3C, MAP3K15, MAP3K20, MAP3K21, MAP3K8, MAPK12, MAPK1IP1L, MASP1, MATN1, MATN2, MBD3, MCF2, MCM10, MCM2, MCM3, MCM5, MCM6, MCM9, MCPH1, MCTS1, MDGA1, MDK, ME3, MED1, MED14, MED22, MED23, MED31, MED6, MEIS1, MELK, MEOX2, METAP1, METRN, METRNL, METTL14, MEX3A, MEX3B, MGME1, MGP, MIB1, MICALL1, MID1, MIDEAS, MINAR1, MIS12, MIS18A, MLF2, MLIP, MLLT1, MLNR, MMEL1, MMP27, MMS22L, MOB1B, MOB3B, MOCOS, MOGAT1, MPP1, MSANTD2, MSANTD3, MSH2, MSH6, MSMO1, MSS51, MSTO1, MSX2, MTBP, MTFR1, MTFR1L, MTFR2, MTHFD1L, MTHFD2, MTMR4, MTMR8, MTPN, MUTYH, MYBL2, MYBPC1, MYBPC3, MYC, MYCL, MYCN, MYD88, MYEF2, MYF5, MYH15, MYH7B, MYL1, MYL10, MYL2, MYL3, MYLK2, MYMK, MYO1B, MYO1F, MYO5A, MYO7B, MYOC, MYOCD, MYOG, MYOM2, MYOZ1, MYPN, NAA15, NAA25, NADK, NANS, NAP1L1, NAT10, NAV3, NCAM1, NCAPD2, NCAPG, NCAPG2, NCAPH, NCBP1, NCDN, NCK2, NCMAP, NCS1, NDC1, NDC80, NDE1, NECTIN1, NEDD1, NEFL, NEK2, NEK6, NELFB, NELL2, NEMP2, NFASC, NFKBIA, NFYC, NGB, NGEF, NHSL1, NIF3L1, NIN, NINJ2, NKRF, NME3, NMNAT2, NMUR2, NOC2L, NOC4L, NOL9, NOLC1, NONO, NOP14, NOP16, NOP2, NOP58, NOTCH2, NPM3, NPNT, NPY2R, NR2F1, NR4A2, NR4A3, NRAP, NRG3, NRGN, NRP2, NRXN3, NSD2, NSDHL, NSL1, NSMF, NT5C1A, NT5DC3, NTMT2, NTN3, NTNG1, NTRK2, NUCKS1, NUCLEOLIN, NUDC, NUDCD1, NUDCD2, NUDT16L1, NUDT21, NUF2, NUFIP1, NUP107, NUP133, NUP153, NUP155, NUP160, NUP188, NUP210, NUP214, NUP37, NUP43, NUP93, NUSAP1, NUTF2, NXT2, OBSL1, ODF2, ODR4, OGFR, OIP5, OPN3, ORC1, ORC2, ORC4, ORC6, ORMDL3, OSR1, OSR2, OSTF1, OSTM1, OTOG, OTUD4, OTUD6B, OTUD7A, OXSR1, P2RY1, P2RY2, PABPC4, PACRG, PACS1, PACSIN1, PACSIN3, PAICS, PAK3, PAK4, PAPLN, PAPSS1, PAQR8, PARD6G, PARN, PARP1, PARPBP, PARVB, PAXIP1, PBK, PBRM1, PCBD1, PCDH10, PCDH15, PCDHGC3, PCID2, PCNA, PCNX2, PCOLCE2, PCSK1, PDE10A, PDE1A, PDE4C, PDE6D, PDE6H, PDE7B, PDK4, PDS5B, PDSS1, PDZD11, PDZRN3, PENK, PEX5L, PFKFB2, PFKP, PGBD5, PGD, PGM1, PGM2, PGM3, PGP, PGRMC1, PHACTR1, PHEX, PHF14, PHKA2, PHLDA1, PHTF2, PIAS4, PIF1, PIGS, PIGU, PIK3IP1, PIP4P2, PKHD1, PKIG, PLA2G12B, PLA2G4A, PLCH1, PLCH2, PLEKHA7, PLIN1, PLK1, PLK4, PLP1, PLPBP, PLPP4, PLPP7, PLPPR1, PLPPR5, PLRG1, PLS3, PLSCR5, PLXNA1, PMCH, PMP2, PMP22, PNN, PNPLA7, PNPT1, POC1B, PODN, PODXL2, POGLUT1, POLE2, POLE3, POLR2D, POLRMT, POSTN, POU6F2, PPA1, PPARG, PPARGC1B, PPAT, PPDPFL, PPEF1, PPIG, PPM1G, PPM1H, PPM1L, PPME1, PPP1R27, PPP1R3A, PPP1R8, PPP2CB, PPP2R2C, PPP4R1, PRC1, PRCC, PRDM2, PRDX1, PRELID3A, PRELID3B, PRICKLE1, PRIM1, PRIM2, PRKAG3, PRKAR2A, PRKCB, PRKCI, PRKG2, PRMT3, PROKR2, PRPF38A, PRPF8, PRPSAP2, PRR5, PRR7, PRRX2, PSAT1, PSD2, PSEN1, PSMA3, PSMA7, PSMC1, PSMC3, PSMC3IP, PSMC5, PSMD1, PSMD2, PSMD3, PSMD5, PSMD6, PSME3, PSME3IP1, PTBP1, PTGES3, PTGS2, PTK7, PTMA, PTN, PTPN14, PTPN21, PTPN9, PTPRD, PTPRF, PTPRK, PTPRU, PTS, PTX3, PUM3, PXDNL, PXMP4, PXYLP1, RAB11B, RAB26, RAB31, RAB8A, RABL6, RACGAP1, RAD18, RAD21, RAD51, RAD51B, RAD54L, RAD54L2, RAI14, RAI2, RALGPS2, RAN, RANGAP1, RAP1B, RAP1GDS1, RAP2A, RASSF3, RASSF7, RB1, RBBP4, RBBP8, RBL1, RBM12, RBM18, RBM25, RBP7, RCBTB1, RCC1, RCC2, RCSD1, RDH10, RETREG1, REXO5, RFC1, RFC3, RFC4, RGMA, RGMB, RGS12, RGS5, RGS6, RGS9BP, RHNO1, RHOA, RHOBTB2, RHOT2, RIC8A, RIC8B, RIF1, RIMBP2, RIMS1, RIN3, RIOK1, RIOK2, RIOX1, RIT1, RLF, RLIM, RNASEH2B, RNF126, RNF144B, RNF168, RNF2, RNF208, RNF216, RNF43, RNFT1, RNH1, RNMT, RNPS1, ROBO1, ROBO2, RPA1, RPL7L1, RPRD2, RPS6KB1, RRAGC, RRAS2, RRM1, RRP9, RSL1D1, RSPO1, RSPRY1, RTKN2, RTTN, RUNX2, RUVBL1, RYR3, SAAL1, SAMTOR, SAP130, SARDH, SARM1, SASS6, SC5D, SCAMP5, SCAP, SCD5, SCIN, SCML2, SCML4, SCN4A, SCN4B, SCPEP1, SCRN1, SDAD1, SDCBP, SDF2, SDF2L1, SDK2, SEC11A, SEC23B, SEC24C, SEC61A1, SEC61B, SEC63, SEH1L, SELENOI, SEMA3A, SEMA3B, SEMA4D, SEMA6A, SEMA6C, SEMA7A, SEPTIN11, SEPTIN7, SEPTIN8, SEPTIN9, SERPINE2, SERTM1, SETD6, SETD7, SF3A1, SF3A3, SF3B6, SFN, SFPQ, SFRP1, SFRP2, SFXN5, SGCD, SGO1, SGPL1, SH3BGRL, SH3RF1, SH3YL1, SHISA6, SHROOM2, SIKE1, SIM1, SIN3A, SINHCAF, SIPA1L2, SKA2, SKA3, SKP2, SLBP, SLC10A7, SLC12A4, SLC16A12, SLC16A3, SLC1A2, SLC20A1, SLC22A5, SLC25A14, SLC25A17, SLC25A25, SLC25A33, SLC25A34, SLC25A42, SLC25A47, SLC25A5, SLC35B1, SLC35B4, SLC35D3, SLC35E2B, SLC35E3, SLC35F2, SLC35G2, SLC37A4, SLC38A1, SLC38A10, SLC38A3, SLC38A6, SLC39A10, SLC39A6, SLC41A2, SLC45A4, SLC6A13, SLC6A7, SLC7A2, SLC9A2, SLCO2A1, SLIT2, SLN, SLX4, SLX4IP, SMAD3, SMARCA5, SMARCB1, SMARCC1, SMARCE1, SMC2, SMC3, SMC4, SMCHD1, SMOX, SMPD3, SMPX, SNAP91, SNCB, SNRNP27, SNRNP40, SNRPA1, SNRPB, SNRPD1, SNX1, SNX10, SOCS3, SOD1, SORBS2, SORCS2, SORL1, SOX4, SOX8, SPACA1, SPAST, SPATA17, SPATA46, SPC25, SPDL1, SPHKAP, SPON1, SPPL2B, SPRED1, SPRY4, SQLE, SQSTM1, SREBF2, SRGAP1, SRI, SRP68, SRP9, SRPK1, SRPRB, SRSF10, SRSF3, SS18, SSPN, SSRP1, SSTR2, SSTR4, SSX2IP, ST14, ST3GAL1, ST3GAL5, ST6GAL1, ST6GAL2, ST6GALNAC4, ST8SIA2, STARD13, STARD4, STAU1, STC1, STEAP3, STEEP1, STIL, STK16, STK17B, STK25, STK39, STK4, STN1, STRA6, STRBP, STX12, STYK1, SULF2, SULT4A1, SUMO1, SUPT3H, SUSD4, SYNCRIP, SYNGR3, SYNPO2L, SYPL2, SYT11, SYT14, TACC3, TAF15, TAF4B, TAF5, TAGAP, TALDO1, TAMM41, TAX1BP3, TBC1D4, TBCCD1, TBCD, TBL3, TBP, TBX18, TBX20, TBX5, TCEA1, TCERG1, TCF12, TCF3, TCF7L2, TCP1, TDP1, TENT5B, TENT5C, TERF1, TES, TEX10, TFAP4, TFCP2L1, TFDP2, TFPI2, TGM2, THOC1, THSD7A, TICRR, TINAG, TIPARP, TIPE1, TKT, TLL1, TLL2, TM6SF1, TM9SF4, TMC3, TMED5, TMEM108, TMEM117, TMEM150C, TMEM164, TMEM165, TMEM169, TMEM175, TMEM177, TMEM192, TMEM200A, TMEM200C, TMEM229B, TMEM255A, TMEM26, TMEM33, TMEM41B, TMEM63B, TMEM69, TMOD4, TNFAIP1, TNFAIP2, TNFAIP6, TNNC2, TNNI2, TNNT3, TNPO3, TOE1, TOP2A, TOP3B, TOPBP1, TOR1AIP1, TP53BP1, TP53BP2, TPM4, TPX2, TRA2B, TRABD, TRAIP, TRDN, TRIB2, TRIL, TRIM2, TRIM59, TRIM63, TRIM66, TRIM71, TRIM9, TRIP13, TRMT61A, TRPM7, TRPM8, TSC22D3, TSKU, TSLIG2, TSLIG3A, TSN, TSPAN15, TSPAN4, TTC13, TTK, TTL, TTLL12, TTPAL, TTYH2, TTYH3, TUBA1A, TUBB, TUBB3, TUBB6, TUBGCP3, TWNK, TWSG1, TYMS, TYW3, U2AF1, UBA2, UBAP2L, UBASH3B, UBC, UBE2C, UBE2I, UBE2J2, UBE2K, UBE2L3, UBE2T, UBE3B, UBE3D, UBE4B, UBP1, UBQLN4, UBXN6, UCHL1, UCHL3, UCHL5, UGDH, UGT8, UHRF1, UMODL1, UMPS, UNC119, UNC79, UPK3A, UQCC6, URB2, USP1, USP10, USP14, USP3, USP42, USP5, USP6NL, UTP15, UTP18, UTP20, VASH1, VAT1L, VCAN, VEGFD, VGLL2, VGLL3, VGLL4, VILL, VIM, VIP, VIPR2, VPS11, VPS18, VPS26A, VPS26B, VRK1, VSTM2B, VWA5B2, WASF1, WASHC5, WDFY4, WDHD1, WDR11, WDR3, WDR43, WDR5, WDR70, WDR77, WDR86, WIPF1, WIPF3, WLS, WNT11, WNT4, WNT5A, WWC2, XPA, XPO4, XPO5, XPO6, XPO7, XRCC5, XYLT1, YAP1, YDJC, YEATS4, YIPF5, YIPF7, YOD1, YPEL2, YWHAB, YWHAE, YWHAQ, YWHAZ, ZBED4, ZBTB16, ZBTB18, ZBTB20, ZBTB26, ZBTB39, ZC3HC1, ZDHHC6, ZFAND4, ZNF326, ZNF362, ZNF366, ZNF385C, ZNF385D, ZNF395, ZNF503, ZNF598, ZNF622, ZNF654, ZNF687, ZP4, ZPLD1, ZW10, ZYX, ZZEF1

Column: Table_2.xlsx-D1VSE17-Unnamed_1
Caption: genes were differentially expressed (Q < 0.01, fold change > 2) (Figure 1 and **Table S2**)  Click here for additional data file
Genes (1831): A4GALT, AASS, ABCA3, ABCB6, ABCB9, ABCC1, ABCC4, ABCD2, ABCD4, ABCF2, ABCF3, ABCG2, ABHD12B, ABHD18, ABHD2, ABHD3, ABHD5, ABHD6, ABI3, ABLIM3, ABR, ABRA, ABRAXAS2, ACAA2, ACAD9, ACADL, ACADS, ACADSB, ACAT1, ACO2, ACOT11, ACOT13, ACOT8, ACOX1, ACSBG2, ACSL1, ACSL4, ACSM4, ACSM5, ACSS2, ACTC1, ACVR1B, ACVRL1, ACYP2, ADA, ADAM11, ADAM12, ADAM19, ADAM33, ADAMTS13, ADAMTS17, ADAMTS9, ADAMTSL2, ADAMTSL5, ADAR, ADAT1, ADCK1, ADCY2, ADCY3, ADCY8, ADGRA3, ADGRB1, ADGRG2, ADGRL3, ADGRL4, ADHFE1, ADI1, ADIPOQ, ADIPOR2, ADPRH, ADPRM, ADRB2, ADRM1, ADSS1, AEN, AFAP1L1, AFG1L, AGBL1, AGFG1, AGL, AGO4, AGPAT2, AGPAT5, AGTPBP1, AGTR1, AHCY, AHSA1, AHSG, AIFM1, AIFM2, AIMP2, AK1, AK3, AKAP1, AKAP5, AKAP6, ALDH1L2, ALDH4A1, ALDH6A1, ALDOC, ALKBH5, ALPK1, ALPK3, AMDHD1, AMER3, AMOTL1, ANGPT1, ANGPT4, ANK1, ANKH, ANKMY2, ANKRD1, ANKRD10, ANKRD2, ANKRD50, ANKRD6, ANKRD9, ANKZF1, AOX1, AP1B1, APELA, APOA1, APOD, AQP3, AREL1, ARHGAP15, ARHGAP40, ARHGEF28, ARID3A, ARID5A, ARIH2, ARL5B, ARL8A, ARL8B, ARMC2, ARMC3, ARMC8, ARPP21, ARSI, ARX, ASB11, ASB13, ASB14, ASB15, ASH2L, ASIC1, ASPHD2, ASPN, ASTN2, ATAD1, ATG16L1, ATG2B, ATG4A, ATG9A, ATL2, ATOSA, ATP13A2, ATP1A1, ATP1B1, ATP2B1, ATP5F1B, ATP5F1C, ATP5F1D, ATP5MC1, ATP5MC2, ATP5MC3, ATP5ME, ATP5MF, ATP5MK, ATP5PB, ATP5PD, ATP5PF, ATP6V0A1, ATP6V0A2, ATP6V0B, ATP6V0C, ATP6V1D, ATP6V1G1, ATP7B, ATP8A2, ATP8B3, ATP9A, ATRN, ATXN2, AUTS2, B2M, BAIAP2, BAIAP2L2, BATF, BAZ1B, BAZ2A, BBLN, BBOX1, BCAN, BCAS3, BCHE, BCKDHB, BCL2L13, BCL6, BCL7B, BCO1, BCS1L, BDH1, BDNF, BEST3, BIRC7, BLCAP, BMPR1B, BNIP3, BRD8, BRINP1, BTBD1, BTBD2, BTC, BYSL, C10orf71, C11orf58, C11orf96, C12orf75, C2CD2L, C2CD4C, C2orf66, C7, C7orf25, C8B, C9orf72, CA10, CA4, CABP2, CACNA1C, CACNA1D, CACNA1H, CACNA1S, CACNA2D1, CACNB2, CACNG1, CACNG4, CACNG5, CACTIN, CADM1, CADM3, CALCA, CAMK1, CAMK2G, CAMKK1, CAMLG, CAND2, CARHSP1, CARNMT1, CASC3, CASP10, CASR, CASS4, CAT, CAV2, CBFB, CBLN2, CC2D1B, CCAR1, CCDC102B, CCDC12, CCDC126, CCDC181, CCN5, CCND3, CCNL2, CCNYL1, CCPG1, CD151, CD276, CD44, CD8A, CD8B, CD9, CD99L2, CDC34, CDC42EP3, CDC42SE1, CDCP2, CDH10, CDH17, CDH18, CDH19, CDH2, CDH20, CDK18, CDK9, CDKN1A, CEBPB, CEBPD, CELSR1, CEMIP, CEP126, CEP85, CEP97, CEPT1, CERS6, CERT1, CFAP100, CFLAR, CGN, CGRRF1, CHAC1, CHAC2, CHAD, CHCHD10, CHCHD2, CHCHD3, CHCHD6, CHD5, CHDH, CHL1, CHMP6, CHODL, CHP1, CHPT1, CHRNA4, CHRNB4, CHRNG, CHST1, CHST10, CIAPIN1, CIDEA, CIITA, CILP, CILP2, CIRBP, CISD1, CISH, CKMT2, CLASP2, CLCN1, CLCN4, CLCN7, CLDN1, CLEC16A, CLEC19A, CLEC3A, CLIP1, CLK1, CLK4, CLMN, CLOCK, CLPX, CLSTN2, CLUH, CLXN, CMSS1, CNGA2, CNKSR1, CNMD, CNNM1, CNPPD1, CNR1, CNTN2, CNTN3, CNTN4, CNTNAP1, COL10A1, COL13A1, COL14A1, COL18A1, COL20A1, COL22A1, COL25A1, COL26A1, COL28A1, COL6A2, COL6A3, COL9A1, COL9A2, COMP, COMT, COPS3, COQ10A, COQ10B, COQ5, COQ8A, COQ9, CORO6, COX10, COX19, COX4I1, COX5A, COX6A1, COX7A2L, COX7C, COXFA4, CP, CPEB3, CPT1A, CPTP, CPZ, CRABP2, CRADD, CREB3L1, CREB3L3, CREG1, CRELD1, CRIPT, CRLS1, CROT, CRY1, CRYAB, CS, CSMD1, CSRP1, CSTF1, CTDSPL, CTHRC1, CTNND2, CTSA, CTSB, CTSZ, CTTNBP2NL, CUBN, CUEDC2, CUL1, CUL4A, CUTC, CX3CL1, CXCL14, CYB5R2, CYCS, CYFIP2, CYP26B1, CYP26C1, CYP27A1, CYP39A1, CYP46A1, DAP3, DBI, DBNDD2, DBT, DBX1, DBX2, DCBLD1, DCLK3, DCLRE1A, DCTN6, DCX, DDAH1, DDHD1, DDI2, DDO, DDX17, DDX18, DDX27, DDX4, DDX5, DDX54, DEF8, DENND5B, DEPTOR, DEXI, DGAT2, DHDDS, DHH, DHRS3, DHRS7B, DHRS7C, DHX37, DHX8, DIPK1C, DIRAS2, DIS3, DIS3L, DISP3, DKC1, DKK2, DKK3, DLAT, DLD, DLGAP3, DLK2, DLST, DMGDH, DNAJA1, DNAJA2, DNAJA3, DNAJA4, DNAJB12, DNAJB2, DNAJB9, DNAJC1, DNAJC11, DNAJC16, DNAJC2, DNAJC7, DNASE1L3, DNER, DNMT3B, DOCK10, DOP1A, DOT1L, DPH3, DPP6, DPP7, DPP8, DPP9, DPYSL4, DRD3, DRP2, DTD1, DUSP1, DUSP10, DUSP15, DUSP29, DUSP3, DYNLRB2, DYNLT1, DYSF, E2F4, ECHS1, ECI2, ECPAS, EDN2, EEF1A2, EEF2K, EFEMP1, EFHD2, EFR3B, EGFL6, EGLN1, EGLN3, EGR1, EHD4, EI24, EIF2D, EIF3A, EIF3J, EIF4E, EIF4EBP1, EIF4ENIF1, EIF4G3, ELAVL4, ELFN1, ELL2, ELMO3, ELOVL1, ELP1, EMC3, EMC7, EMILIN3, ENG, ENPP6, ENTPD5, ENTREP2, EPAS1, EPG5, EPGN, EPHA3, EPHB1, EPHB3, EPM2A, EPYC, ERBB2, ERC2, ESRRB, ESRRG, ESYT2, ETF1, ETFA, ETFDH, ETNK2, ETNPPL, ETV5, EXTL1, EYA2, F10, F8, FA2H, FAAH, FAAH2, FABP3, FABP5, FAM107B, FAM110B, FAM135B, FAM162A, FAM180B, FAM184B, FAM193B, FAM78A, FAM78B, FAM81A, FAM8A1, FANCB, FARP2, FARSA, FARSB, FASLG, FASTK, FASTKD4, FAT2, FAT3, FAT4, FAXC, FBP2, FBXL13, FBXL4, FBXL5, FBXO30, FBXO31, FBXO32, FBXO34, FBXO40, FBXW7, FDPS, FDX1, FECH, FGD3, FGF1, FGF12, FGF4, FGFR4, FGL2, FHDC1, FHIP1B, FHL3, FHOD1, FHOD3, FITM2, FKBP10, FKBP5, FKBP9, FLAD1, FLII, FMOD, FNBP1, FNDC9, FOLH1, FOXK2, FOXO3, FRAS1, FREM1, FREM2, FRMPD3, FSCN1, FST, FURIN, FYCO1, FZD5, G0S2, GABARAPL1, GABBR2, GALNT13, GALNT16, GALNT17, GAMT, GANC, GAPDH, GAS6, GBE1, GCAT, GCDH, GDA, GDAP1L1, GDE1, GDPD2, GEMIN5, GFM1, GFRA2, GGA1, GGACT, GGT5, GHRH, GHRL, GIT1, GJD2, GLDN, GLMN, GLP2R, GLRX5, GLUL, GMPR, GNG2, GNG4, GNGT2, GNMT, GNPTAB, GOLGA3, GOT1, GOT2, GP1BB, GPAM, GPAT4, GPATCH11, GPCPD1, GPD1L, GPHN, GPI, GPM6A, GPR157, GPR20, GPR37L1, GPT2, GRB10, GRID1, GRID2, GRIP2, GRK3, GRK7, GTF3C6, GTPBP3, GTPBP4, GYG1, GYG2, HABP2, HACD4, HADHA, HADHB, HAL, HAS2, HBP1, HBZ, HCCS, HCFC2, HDC, HDHD5, HEATR5B, HEBP1, HECTD2, HEG1, HEPACAM, HERC2, HERC4, HEY1, HEYL, HGF, HHLA1, HIBADH, HIF1AN, HINT2, HIPK2, HMCN1, HMGA2, HMGCL, HMGCLL1, HNMT, HNRNPDL, HOMER2, HOMER3, HOPX, HS3ST1, HS6ST1, HS6ST2, HSCB, HSD11B2, HSD17B12, HSD17B2, HSD17B4, HSF5, HSP90AA1, HSPA4, HSPA4L, HSPA8, HSPA9, HSPB7, HSPBAP1, HSPD1, HTR2A, HTR4, IDE, IDH3A, IFI30, IFRD1, IGF2R, IGFBP1, IGFBP2, IGSF11, IK, IKZF5, IL15, IL17D, IL22RA1, IL33R, IL6R, ILK, ILRUN, IMMT, IMP4, IMPG2, INHBA, INKA2, INSR, INTS10, INTS4, IPO7, IQSEC3, IQUB, IREB2, IRF1, IRF2BPL, IRF9, IRS1, ISCA1, ITGA11, ITGB4, IVD, JADE1, JADE2, JAKMIP1, JAKMIP2, JAZF1, JMJD6, JMJD7, JPH1, KANK4, KAT2A, KBTBD12, KBTBD13, KBTBD8, KCNC2, KCNIP1, KCNIP4, KCNJ12, KCNJ2, KCNJ3, KCNJ6, KCNK13, KCNK2, KCNK3, KCNK9, KCNQ2, KCNQ5, KCNS1, KCTD16, KCTD19, KCTD20, KDM7A, KERA, KHDC4, KIF24, KIF25, KIF3B, KIN, KIRREL3, KLF13, KLF15, KLHDC2, KLHDC8B, KLHL21, KLHL24, KLHL3, KLHL31, KLHL34, KLHL38, KLHL6, KLHL8, KMT5A, KPNA1, KPNA4, KPNA6, KREMEN1, KTN1, L3MBTL3, LACTBL1, LAMB2, LAMTOR3, LARP4, LCAT, LCT, LDHB, LDHD, LEKR1, LGI1, LGI2, LGR5, LIN52, LIN7C, LINGO3, LMCD1, LMOD1, LMTK1, LNPEP, LONRF2, LONRF3, LOXL4, LPAR3, LPCAT3, LPGAT1, LRPPRC, LRRC15, LRRC17, LRRC2, LRRC20, LRRC30, LRRC3B, LRRC7, LRRC71, LRRC75B, LRRC8A, LRRFIP2, LRRK2, LRRN2, LRTM2, LSMEM1, LTN1, LVRN, LYPD1, LYPLA1, LYSMD2, LZTS1, MACROH2A2, MAFG, MAK16, MAN2A2, MAN2C1, MAP2K3, MAP2K6, MAP3K14, MAP3K15, MAP3K20, MAP3K4, MAP7D1, MAPK6, MAPKAPK3, MAPRE3, MARCKS, MARCO, MARF1, MARS2, MAT1A, MB, MBD4, MBNL1, MCCC1, MCF2L, MCM9, MCTS1, MDFI, MDH1, MDH2, MDK, ME3, MEAF6, MED20, MEMO1, METTL16, METTL21C, MEX3B, MFGE8, MFN1, MGLL, MGP, MIA3, MICALL1, MICALL2, MICOS13, MIEF2, MIGA2, MINDY1, MITF, MIX23, MKKS, MKNK1, MKNK2, MLF1, MMD2, MME, MMP23B, MMP28, MMS19, MND1, MON1A, MOSPD1, MOXD1, MPHOSPH9, MPI, MPP1, MPP7, MRAS, MRC1, MREG, MRPL10, MRPL12, MRPL14, MRPL15, MRPL18, MRPL2, MRPL34, MRPL37, MRPL9, MRPS22, MRPS31, MSANTD1, MSRB1, MST1, MSTN, MTCL2, MTF1, MTHFD1L, MTHFD2, MTHFR, MTMR11, MTMR14, MTMR9, MTOR, MTREX, MTSS1, MTSS2, MTTP, MTX2, MUTYH, MXRA5, MYBPH, MYC, MYF6, MYH11, MYH15, MYL6, MYLK2, MYLK3, MYLK4, MYO10, MYO16, MYO18A, MYO18B, MYO1E, MYO7B, MYO9A, MYOD1, MYOF, MYOG, MYOM2, MYOM3, MYOT, N4BP1, NAA15, NAA20, NAA25, NADK, NAMPT, NAXD, NBN, NCDN, NCEH1, NCLN, NCMAP, NDEL1, NDUFA10, NDUFA12, NDUFA2, NDUFA5, NDUFA6, NDUFA8, NDUFAB1, NDUFAF4, NDUFAF7, NDUFB1, NDUFB10, NDUFB2, NDUFB3, NDUFB4, NDUFB5, NDUFB6, NDUFB9, NDUFS1, NDUFS2, NDUFS3, NDUFS4, NDUFS6, NDUFS7, NDUFV1, NET1, NEURL1, NEXMIF, NF2, NFASC, NFE2L1, NFE2L2, NFKB2, NFKBIB, NFYA, NFYC, NGFR, NHERF4, NHSL1, NIFK, NIPSNAP2, NKAIN4, NKD1, NMD3, NMRK2, NMT2, NNT, NOA1, NOB1, NOP16, NOP2, NOX1, NPEPL1, NPM3, NPNT, NPTX1, NPTX2, NR1D2, NR4A2, NR4A3, NRAP, NRDC, NRP2, NRTN, NRXN3, NSG1, NSG2, NT5C1A, NT5C3A, NTMT1, NTN3, NTN4, NTNG1, NTRK2, NTRK3, NUAK1, NUB1, NUDC, NUFIP2, NUP188, OBSCN, OBSL1, OGDH, OGT, OLFML1, OPN3, OPN4, OPTN, OSBPL1A, OSBPL6, OSGIN1, OSR1, OSR2, OTUD1, OTUD6B, OTUD7B, OXNAD1, OXSR1, P2RY1, P2RY2, P3H1, PABPC4, PACSIN3, PADI3, PAG1, PAK5, PALM2AKAP2, PALMD, PAMR1, PANK1, PAPSS2, PAQR8, PAQR9, PARP6, PARVB, PARVG, PCARE, PCCB, PCDH15, PCDH17, PCGF6, PCMTD1, PCNX2, PCOLCE2, PCSK1, PCTP, PCYOX1, PDCD10, PDCD4, PDCD7, PDE4C, PDE6H, PDE7B, PDHB, PDHX, PDK3, PDK4, PDLIM3, PDLIM7, PDPK1, PDRG1, PDSS1, PER2, PER3, PES1, PEX10, PEX13, PEX5L, PFDN4, PFKFB2, PGAM1, PGBD5, PGM1, PGM3, PGPEP1L, PGR, PHB1, PHB2, PHF19, PHF5A, PHGDH, PHKA1, PHKA2, PHKB, PHKG1, PHOSPHO1, PHYH, PI15, PIDD1, PIGP, PIGT, PIGV, PIK3IP1, PIK3R1, PIK3R4, PIKFYVE, PIM3, PINK1, PISD, PKD2L2, PKHD1, PKM, PKN3, PKP1, PKP2, PLA2G15, PLA2G4F, PLA2G6, PLA2R1, PLAA, PLBD1, PLCD4, PLCH1, PLCL2, PLCXD1, PLEKHH1, PLEKHM2, PLEKHN1, PLEKHO1, PLEKHS1, PLIN2, PLN, PLOD1, PLP1, PLPBP, PLPP6, PLS1, PLXDC2, PM20D2, PMM1, PMPCA, PNOC, PNPLA2, PNPLA7, PNPO, PNRC2, PODXL, POLH, POLQ, POLR1A, POLR3A, POLR3F, POLRMT, POMP, POMT1, POP5, POPDC1, PPARA, PPARG, PPARGC1A, PPARGC1B, PPCS, PPDPF, PPDPFL, PPEF1, PPEF2, PPFIBP2, PPID, PPIF, PPM1D, PPM1K, PPP1R27, PPP1R36, PPP1R3B, PPP1R3C, PPP2R2C, PPP2R3A, PPP2R3B, PPP2R5A, PPP3CA, PPP4R2, PPP4R4, PPP6R2, PPRC1, PPTC7, PRCP, PRDM5, PRDX3, PRELID3A, PRELID3B, PRELP, PRKAB2, PRKAR2A, PRKCB, PRKCH, PRKG2, PRMT9, PROC, PROSER2, PRPF6, PRSS35, PRUNE1, PRXL2A, PSEN2, PSMA3, PSMA7, PSMB1, PSMB4, PSMC5, PSMD1, PSMD11, PSMD12, PSMD13, PSMD2, PSMD3, PSMD4, PSMD5, PSMD6, PSME4, PSTPIP1, PTAR1, PTDSS2, PTGER2, PTH1R, PTP4A1, PTPRB, PTPRD, PTPRN2, PTPRT, PTPRU, PTPRZ1, PUSL1, PXDN, PXDNL, PXMP4, QRSL1, RAB11FIP4, RAB1A, RAB26, RAB3A, RAD23A, RAMP2, RANBP10, RANBP9, RANGAP1, RAPGEF3, RAPGEF5, RARRES1, RASL10B, RASSF7, RB1CC1, RBM12B, RBM5, RBM6, RBX1, RC3H2, RCAN2, RCL1, REG4, RERG, RETREG1, REXO1, RFTN2, RFX2, RFX5, RGS2, RGS4, RGS5, RGS6, RHEB, RHOC, RHOT1, RHPN1, RILP, RILPL1, RILPL2, RIMBP2, RIOX1, RMC1, RMND5A, RNF122, RNF123, RNF19B, RNF25, RNF43, RNLS, ROCK2, RPAIN, RPAP2, RPL3L, RPS28, RPS6KA3, RPTOR, RRP12, RRP7A, RSRC2, RUBCNL, S1PR4, SACM1L, SAMM50, SAR1B, SARDH, SARM1, SAT1, SATB1, SBDS, SCAMP3, SCD, SCN4A, SCRIB, SCYL3, SDC1, SDHB, SDK2, SEC14L5, SEC24D, SEC31B, SELENOH, SELENOO, SELENOT, SEMA4D, SEMA5A, SEMA6C, SEPTIN5, SERINC3, SERPINC1, SESN1, SESN2, SETD7, SFRP1, SFRP2, SH2B2, SH3GL1, SH3RF3, SH3TC1, SHC3, SHISA2, SHISA4, SHMT1, SHQ1, SIDT1, SIK2, SIKE1, SIPA1L2, SIX4, SLC10A4, SLC12A5, SLC16A1, SLC16A12, SLC16A14, SLC16A3, SLC16A6, SLC16A7, SLC19A1, SLC19A2, SLC20A2, SLC22A16, SLC22A23, SLC24A3, SLC25A12, SLC25A28, SLC25A3, SLC25A30, SLC25A33, SLC25A34, SLC25A4, SLC25A46, SLC25A48, SLC25A5, SLC26A5, SLC29A1, SLC2A10, SLC30A2, SLC30A6, SLC35B1, SLC35G1, SLC37A4, SLC38A2, SLC38A3, SLC38A4, SLC41A1, SLC41A3, SLC43A2, SLC44A1, SLC46A3, SLC47A2, SLC48A1, SLC49A4, SLC4A11, SLC4A7, SLC5A1, SLC5A6, SLC7A1, SLC9A8, SLC9A9, SLCO2A1, SLCO4A1, SLCO5A1, SLIT1, SLU7, SMCR8, SMDT1, SMOX, SMPD1, SMPD3, SMPX, SMTNL2, SMYD2, SNAP29, SNAP91, SNCA, SNCAIP, SNCB, SNRK, SNRNP27, SNTA1, SNTB1, SNX11, SNX16, SNX19, SNX27, SNX8, SOD2, SORBS1, SOS1, SOS2, SP1, SPACA1, SPG7, SPIC, SPOP, SPRY3, SPRY4, SQSTM1, SRCIN1, SRMS, SRPRA, SRPX2, SS18L1, SSH1, SSH2, SSTR2, SSX2IP, ST3GAL6, ST7, STAT3, STC2, STEAP3, STING1, STK10, STK17A, STK25, STK39, STK40, STMN3, STRA6, STRBP, STRIP2, STUB1, STX1A, STXBP4, SUCLA2, SUCLG1, SUCO, SULF1, SULT4A1, SUN2, SUSD1, SUSD3, SUV39H2, SWT1, SYCE3, SYNE2, SYNGR2, SYNGR3, SYNJ2, SYNPO2, SYNPO2L, SYNPR, SYT1, SYT14, SYT16, SYT7, SZRD1, TADA1, TAF4, TAF5L, TAFA5, TAGLN, TAP2, TAPT1, TARDBP, TARS3, TAS1R3, TAX1BP1, TBX1, TCAIM, TCERG1L, TCIM, TCP11L2, TECPR1, TECRL, TEX2, TFB1M, TFCP2L1, TGFB3, THBS1, THBS2, THBS4, THOP1, THRA, THSD7A, THSD7B, THY1, TIGAR, TIMM17A, TIMM22, TIMM8A, TIMM9, TIMP4, TINAGL1, TIPIN, TIRAP, TJAP1, TLCD2, TLL1, TM2D1, TM6SF1, TMBIM1, TMC3, TMC6, TMCO4, TMEM100, TMEM108, TMEM121, TMEM129, TMEM161A, TMEM161B, TMEM196, TMEM208, TMEM220, TMEM37, TMEM38A, TMEM41B, TMEM45A, TMEM50B, TMEM53, TMEM59, TMEM63A, TMEM69, TMEM87A, TMEM9, TMEM98, TMOD1, TMOD4, TMPRSS7, TNFAIP6, TNFRSF19, TNFSF10, TNIP1, TNNC1, TNNI1, TNNI2, TNNT3, TOB2, TOLLIP, TOM1, TOMM20, TOMM7, TOR3A, TOX, TP63, TPBG, TPD52L1, TPP2, TPPP3, TRAF1, TRAK1, TRAK2, TRAPPC11, TRAPPC4, TRDN, TREM2, TRIM33, TRIM36, TRIM45, TRIM63, TSC22D1, TSC22D3, TSEN15, TSLIG3A, TSPAN13, TSR3, TTC9, TTLL4, TTLL7, TTLL9, TTPA, TTYH3, TULP1, TWF2, TWNK, TXN2, TXNDC5, TXNL1, TXNRD3, UBAC1, UBALD2, UBE2A, UBE2B, UBE2D1, UBE2D3, UBE2F, UBE2O, UBE2QL1, UBE4B, UBFD1, UBR4, UBXN6, UCHL1, UCKL1, UCP3, UGCG, UGP2, UGT8, UHMK1, ULK1, ULK2, ULK3, UNC13B, UNC13C, UPF3B, UPK1B, UPP2, UQCC5, UQCR10, UQCRB, UQCRC1, UQCRC2, UQCRFS1, UQCRQ, URB1, URB2, UROC1, USP13, USP14, USP19, USP2, USP20, USP24, USP25, USP36, USP4, USP53, UTP20, UTP4, VASH2, VCAM1, VCAN, VCPIP1, VDAC1, VDAC2, VEGFA, VGLL2, VIPAS39, VIPR2, VOPP1, VPS13D, VPS37A, VPS53, VPS9D1, VRTN, VSTM2L, VWA2, VWA8, VWF, WASF2, WDR4, WDR77, WDTC1, WFIKKN1, WFS1, WHAMM, WNT4, WNT9A, WRN, WSB1, XPOT, XYLT1, YIPF7, YME1L1, YPEL2, YWHAG, YY1, ZBTB11, ZBTB16, ZBTB17, ZBTB20, ZBTB48, ZBTB7A, ZC3H15, ZDHHC14, ZDHHC16, ZFAND2A, ZFAND5, ZFPM2, ZFYVE27, ZHX3, ZMAT4, ZNF142, ZNF143, ZNF335, ZNF365, ZNF366, ZNF385B, ZNF395, ZNF503, ZNF706, ZRANB1, ZRANB2, ZZEF1
